Paper: PMC6881308
Source: Rummagene, which extracts columns of genes from supplementary tables. Genes are given as human symbols even where the study used another organism, and not in the table's order.

Column: 42003_2019_634_MOESM3_ESM.xlsx-Supplementary_Data_4-Unnamed_3
Caption: = 22,489; nDA = 22,504; nVCDR = 23,899; nIOP = 37,930 and Iglesias et al.**1**  Supplementary Data 1–14
Genes (58): ABCA1, ADAMTS17, ADAMTS6, ADAMTS8, AKAP13, ARHGAP21, ARHGEF12, ARID5B, ASB7, ATOH7, BCAS3, BMP2, BRD3, CARD10, CAV2, CDC42BPA, CDO1, CHEK2, CHSY1, COL4A3, COL5A1, COL8A1, CWC27, DCAF4L2, DCLK1, DDHD1, DUSP1, EXOC2, F5, FAT3, FLNB, FNDC3B, FOXO1, GAS7, HORMAD2, HS3ST3B1, HSF2, IBTK, IMMP1L, LCN12, LPAR1, LRRK1, NOL4L, PDZD2, PLCE1, PTPRJ, RBP4, RXRA, SALL1, STAG1, TBL1XR1, TCF4, TENT5A, TJP1, TMCO1, TMTC2, ZNF469, ZNRD2

Column: 42003_2019_634_MOESM3_ESM.xlsx-Supplementary_Data_5-Unnamed_3; 42003_2019_Article_634.nxml--Nearest_Gene
Caption: = 22,489; nDA = 22,504; nVCDR = 23,899; nIOP = 37,930 and Iglesias et al.**1**  Supplementary Data 1–14
Genes (8): ARHGAP21, CDO1, EXOC2, FAT3, HORMAD2, NOL4L, RBP4, TCF4

Column: 42003_2019_634_MOESM3_ESM.xlsx-Supplementary_Data_6-Unnamed_2; 42003_2019_634_MOESM3_ESM.xlsx-Supplementary_Data_7-Unnamed_2
Caption: = 22,489; nDA = 22,504; nVCDR = 23,899; nIOP = 37,930 and Iglesias et al.**1**  Supplementary Data 1–14
Genes (6): ENO4, EPB41L3, KIF6, MAP3K20, RARB, SERPINE3

Column: 42003_2019_634_MOESM3_ESM.xlsx-Supplementary_Data_8-Unnamed_2; 42003_2019_634_MOESM3_ESM.xlsx-Supplementary_Data_9-Unnamed_2
Caption: = 22,489; nDA = 22,504; nVCDR = 23,899; nIOP = 37,930 and Iglesias et al.**1**  Supplementary Data 1–14
Genes (6): ADAMTS2, FOXP1, GBE1, NPAS2, SMAD3, TANGO2

Column: 42003_2019_634_MOESM3_ESM.xlsx-Supplementary_Data_11-Unnamed_1
Caption: = 22,489; nDA = 22,504; nVCDR = 23,899; nIOP = 37,930 and Iglesias et al.**1**  Supplementary Data 1–14
Genes (30): AKAP5, ALG11, ATP7B, CAB39L, CCDC70, CDADC1, CKAP2, DHRS12, FAM124A, HSPA2, INTS6, KPNA3, MTHFD1, NEK3, NEK5, PLEKHG3, PPP1R36, RCBTB2, SERPINE3, SETDB2, SPRYD7, SPTB, SUGT1, SYNE2, THSD1, UTP14C, VPS36, WDFY2, ZBTB1, ZBTB25
